Paper: PMC8667614
Source: Rummagene, which extracts columns of genes from supplementary tables. Genes are given as human symbols even where the study used another organism, and not in the table's order.

Column: fcell-09-727217.nxml--Gene
Caption: investigation of GI malignancies for a summary of CRIPRS/Cas9 applications in GI cancer see **Table 1**  Applications of CRISPR/Cas9 in gastrointestinal cancersAPC, TP53, SMAD4, KRAS, PIC3CAAPC, TP53, SMAD4, KRASAPC, KRAS, TP53CDH1/TP53ARID1A, TP53PDEFDEPTORPLCE1GATA6PRKD1HURASPHeEF2KRAS, ERBB2, TP53NADK, KHKRNF43FGFR2FGF19, FGFR4CDK5SGOL1PHGDHΒ-cateninPD1
Genes (12): ASPH, CDK5, DEPTOR, ELAVL1, FGFR2, GATA6, PHGDH, PLCE1, PRKD1, RNF43, SGO1, SPDEF
